Source: Rummagene, which extracts columns of genes from supplementary tables. Genes are given as human symbols even where the study used another organism, and not in the table's order.

Genes (13): RPS20 RPS19 RPS23 RPS13 PSMD1 RPS15 RPS16 RPS24 RPS25 RPS18 RPS17 RPS21 RPS5
Column: 12884_2023_5344_MOESM1_ESM.docx-4-Search_Terms
Caption: Two methods were employed: **1**  Additional file 1. Systematic literature search strategy

Paper: PMC9872314
